Paper: PMC4994957
Gene lists read by software from the paper's tables and supplementary files (Rummagene). Names were converted to human gene symbols, whatever the organism studied; row order is not kept.

Column: pbio.1002539.s017.xlsx-UBR_factors-UBR_family_gene_ortholog
Caption: not bear fruit, as none of these displayed a capacity to restore MAPK levels (**S6 Table**)  Additional RNAi experiment data.(XLSX)  Click here for additional data file
Genes (5): UBR5, UBR4, FBXO11, UBR3, UBR7

Column: pbio.1002539.s014.xlsx-DUB_screen_results-closest_Hsap_ortholog
Caption: significantly impacted MAPK levels, either alone or when co-depleted with Usp47 (S7 Fig and **S3 Table**)  DUB screen results.(XLSX)  Click here for additional data file
Genes (40): USP34, STAMBP, USP46, RNF2, USP14, USP22, UCHL5, ZRANB1, UCHL3, PAN2, USP47, USP39, USP45, USP36, MPND, PSMD14, ODF1, USP7, USP5, USP8, USP9X, USP32, YOD1, USP31, OTUB1, USP10, USP53, USP2, USP1, SHANK1, USP35, SENP2, USP6NL, UBAC1, USP30, CYLD, USP20, UBR4, JOSD2, MAGI1
